Paper: PMC10897030
Gene lists read by software from the paper's tables and supplementary files (Rummagene). Names were converted to human gene symbols, whatever the organism studied; row order is not kept.

Column: fnagi-16-1346621.nxml-TABLE_2-Gene
Genes (6): ZBTB7C, CXCR4, BDNF, ACE, GRN, RELN
